Source: Rummagene, which extracts columns of genes from supplementary tables. Genes are given as human symbols even where the study used another organism, and not in the table's order.

Genes (14): ARR3 CRX GLYATL1 GNAT2 NRL OPN1LW OPN1MW OPN1SW PRPH2 RAX RCVRN RHO RPL7 SAG
Column: Data_Sheet_1.docx-0-Gene_name
Caption: used for live organ imaging: fluorescence lifetime imaging microscopy (FLIM) and hyperspectral imaging (HSpec) (**Supplementary Figure 1**)  Click here for additional data file

Paper: PMC8707055
